Paper: PMC3905690
Gene lists read by software from the paper's tables and supplementary files (Rummagene). Names were converted to human gene symbols, whatever the organism studied; row order is not kept.

Column: v1.xml-Table_4-Gene_symbol
Genes (34): USO1, MARVELD2, ACTL6A, GRB7, GSE1, AGTR1, NLN, LAMA5, PTPRK, SLC16A2, PCBP2, ALDH3A2, ADAMTS1, ACADS, ERBB2, TMPO, PEG3, PIP5K1A, CDH3, CP, STARD3, ABLIM1, NRBF2, COQ8A, RNF41, HSF2, SLC4A3, CORIN, DHRS7B, MED24, JMJD4, PTMS, TBPL1, STT3A
